Paper: PMC12704701
Gene lists read by software from the paper's tables and supplementary files (Rummagene). Names were converted to human gene symbols, whatever the organism studied; row order is not kept.

Column: CNCR-131-e70223-s001.docx-3-Unnamed_0
Genes (5): CD163, CD68, CD86, CD8A, MRC1
